Gene lists read by software from the paper's tables and supplementary files (Rummagene). Names were converted to human gene symbols, whatever the organism studied; row order is not kept.

Genes (9): RPS25, RPS16, RPS19, RPS21, RPS20, RPS18, RPS24, RPS17, RPS23
Column: mmc1.pdf-3-Unnamed_0

Genes (5): RPS28, FAU, RPS29, RPS26, RPS27
Column: mmc1.pdf-5-Unnamed_0

Paper: PMC11617313
